Paper: PMC12422924
Gene lists read by software from the paper's tables and supplementary files (Rummagene). Names were converted to human gene symbols, whatever the organism studied; row order is not kept.

Column: Supplementaryfile1.docx-3-Enzyme
Genes (13): UGT1A9, CYP2D6, CYP2C9, CYP2B6, UGT1A4, CYP2C19, CYP2E1, UGT1A1, CYP2C8, CYP4A11, CYP1A2, CYP3A4, CYP2A6
